Source: Rummagene, which extracts columns of genes from supplementary tables. Genes are given as human symbols even where the study used another organism, and not in the table's order.

Genes (6): ERG, ZNF143, NANOG, TP63, FOXA1, BRD4
Column: 12916_2023_2973_MOESM1_ESM.xlsx-ChIP-seq_TF_overlaps-signal
Caption: the discovery phase using criteria r2 > 0.8 using the PLINK software package (version **1**)  Additional file 1. Prioritization of functional SNPs and predication of allele-dependent TF binding

Paper: PMC10351137
